Paper: PMC10620831
Gene lists read by software from the paper's tables and supplementary files (Rummagene). Names were converted to human gene symbols, whatever the organism studied; row order is not kept.

Column: ijbsv19p5292.nxml--PRMT
Caption: arginine methylation of host cellular proteins involved in antiviral immunity (Figure 8 and Table **4**)  PRMTs regulate antiviral immunityPRMT1STAT1cGASPRMT2PRMT2(Zebrafish)PRMT3(Zebrafish)PRMT5cGAS(nuclear)IFI16NLRC5PRMT6PRMT7/PRMT7(Zebrafish)PRMT9
Genes (10): IFI16 STAT1 PRMT3 PRMT2 PRMT7 PRMT5 PRMT6 PRMT1 PRMT9 NLRC5
